Gene lists read by software from the paper's tables and supplementary files (Rummagene). Names were converted to human gene symbols, whatever the organism studied; row order is not kept.

Genes (5): CENPW, DAAM1, FGFRL1, MSRB3, ZIC4
Column: 42003_2019_Article_537.nxml--Gene

Paper: PMC6677735
